Paper: PMC9938882
Source: Rummagene, which extracts columns of genes from supplementary tables. Genes are given as human symbols even where the study used another organism, and not in the table's order.

Column: 41598_2023_Article_29998.nxml--Antibody
Caption: Primary antibodies used for immunocytochemistry are listed in Table **1**  Primary antibodies used for immunocytochemistryAP1AP3ARFIP2CCDC186Stx16Stx6Vti1a C-terminusVAMP4TomosynVti1aARL1HID1SMIM7TMEM87AGolgin97PRR36TM9SF3CASC4Vti1bGiantinGM130TGN38
Genes (13): CCDC186, ARL1, TM9SF3, PRR36, HID1, ARFIP2, VAMP4, TGOLN2, SMIM7, GOLGA2, JUN, GOLM2, TMEM87A
